Paper: PMC8821496
Source: Rummagene, which extracts columns of genes from supplementary tables. Genes are given as human symbols even where the study used another organism, and not in the table's order.

Column: 10875_2021_1140_MOESM1_ESM.docx-0-Genes
Caption: The patient presented with skin lesions of her right thumb in December 20**1**  Supplementary file1 (DOCX 19.9 KB)
Genes (14): ABL1, ASXL1, ATRX, BCOR, BCORL1, BRAF, CALR, CBL, CBLB, CBLC, CDKN2A, CEBPA, CSF3R, CUX1

Column: 10875_2021_1140_MOESM1_ESM.docx-0-Genes_1
Caption: The patient presented with skin lesions of her right thumb in December 20**1**  Supplementary file1 (DOCX 19.9 KB)
Genes (13): DNMT3A, EZH2, FBXW7, FLT3, GATA1, GATA2, GNAS, HRAS, IDH1, IDH2, IKZF1, JAK2, JAK3

Column: 10875_2021_1140_MOESM1_ESM.docx-0-Genes_2
Caption: The patient presented with skin lesions of her right thumb in December 20**1**  Supplementary file1 (DOCX 19.9 KB)
Genes (13): KIT, KMT2A, KRAS, MPL, MYD88, NOTCH1, NPM1, NRAS, PDGFRA, PHF6, PTEN, PTPN11, RAD21

Column: 10875_2021_1140_MOESM1_ESM.docx-0-Genes_3
Caption: The patient presented with skin lesions of her right thumb in December 20**1**  Supplementary file1 (DOCX 19.9 KB)
Genes (11): SETBP1, SF3B1, SMC1A, SMC3, SRSF2, STAG2, TET2, TP53, U2AF1, WT1, ZRSR2
